Source: Rummagene, which extracts columns of genes from supplementary tables. Genes are given as human symbols even where the study used another organism, and not in the table's order.

Genes (22): CNIH3 COL1A1 COL6A3 CX3CL1 DLX2 GJA1 HEY1 IPO9 IRAK2 ITGAV KLHL24 MMRN1 NOTCH3 NRP2 RASA4 RASSF4 RGS5 STON1 TMSB4X TNC VWF YPEL2
Column: v1.xml-Table_2-Gene_Symbol

Paper: PMC3070809
